Source: Rummagene, which extracts columns of genes from supplementary tables. Genes are given as human symbols even where the study used another organism, and not in the table's order.

Genes (8): SMAD5 SMAD1 SMAD2 SMAD6 SMAD7 SMAD3 SMAD9 SMAD4
Column: KBIE_12_1935192.nxml--SMADs
Caption: 1, differentiation (Table 2), gender (Table 3), treatment strategies (Table 4) and Her2 status (**Table 5**)  Correlation of SMAD gene expression level with overall survival (OS) of gastric cancer patients under different Her2 statusSMAD1SMAD2SMAD3SMAD4SMAD5SMAD6SMAD7SMAD9

Paper: PMC8806811
